Gene lists read by software from the paper's tables and supplementary files (Rummagene). Names were converted to human gene symbols, whatever the organism studied; row order is not kept.

Genes (15): BHLHE40, CDKN3, CTNND2, FHIT, GATA3, JUN, PARD3, PNPLA4, PPARGC1A, PTEN, PTPRD, RBMS3, TERT, TP53BP1, WWOX
Column: oncotarget-06-42429.nxml--Selected_Gene_s
Caption: Of note, SNP array of **1**  Important and selected copy number alterations in LPS cell lines relevant to transformationPTENPPARGC1APTPRDFHITRB1, SETDB2, RCBTB1, DLEU2, MIR15-A, MIR16-1,TERTCTNND2YAP1, BIRC2, BIRC3CDKN3PAK4, AKT2RBMS3DEC1WWOXPNPLA4CDKN2A, CDKN2BGATA3PARD3TP53BP1RBL2, CYLD, SALL1, SIAHJUN

Paper: PMC4767443
